Gene lists read by software from the paper's tables and supplementary files (Rummagene). Names were converted to human gene symbols, whatever the organism studied; row order is not kept.

Genes (7): BMI1 BRCA1 FANCL RAD18 RNF168 RNF2 RNF8
Column: fgene-04-00128.nxml--RING_E3
Caption: Table **1**  ING finger E3s involved in DDR pathwaysRNF8RNF168BRCA1BMI1RING1BRAD18FANCL

Paper: PMC3705210
